Paper: PMC11348899
Source: Rummagene, which extracts columns of genes from supplementary tables. Genes are given as human symbols even where the study used another organism, and not in the table's order.

Column: peerj-12-17916-s018.docx-0-Gene
Genes (52): HMCN1 CCSER1 DISP3 SIGLEC12 EDIL3 OPRK1 SNTG2 DNAH7 EPB41L4A CARD11 NTRK3 CDKN2A ZNF454 TMEM132C SDK1 COL3A1 RNF135 DACH1 SFMBT2 CLVS1 FMN2 ACTL8 GNAL HDAC9 CRTAM KIAA1217 RASGRP4 GLI3 CDH4 ROBO2 PTPRN2 ZNF521 HECW1 AJAP1 DNAH17 HBZ CUBN ATP1A3 PRUNE2 TNR ACTN2 RASGEF1C ZNF473 RGS7 RIMKLB KIF26B CALN1 TM9SF2 GPR158 UNC13C POLH TRIM29

Column: peerj-12-17916-s019.docx-0-Gene
Genes (16): ECM1 CYP2A6 ALB RNF152 ADH1A ID1 GADD45B SRD5A2 TCIM GCDH SPRYD4 GHR CYP2C19 CYP2C8 VMO1 SDS
